Paper: PMC10230076
Source: Rummagene, which extracts columns of genes from supplementary tables. Genes are given as human symbols even where the study used another organism, and not in the table's order.

Column: Table4.XLSX-Sheet1-Unnamed_1
Caption: Click here for additional data file
Genes (50): SMC3, PLCB2, NCF1, CTSS, SERPINE1, NDC80, TYMS, FGR, SYK, CDK14, GAB1, UCHL1, MYO1G, CSF2RB, MYO1F, SOCS7, KIF5C, RAB11A, CD300LB, HLA-DRB5, FCER1A, ACTN2, CLEC7A, MAD2L1, CCND1, FCN1, CXCR1, CAMK2D, PTPN11, BTC, MAP2K1, CCR1, IRF7, KCNJ2, CCL7, S1PR4, EIF2AK3, TUBB2B, DLG1, FGF1, CFP, TLR8, IL13, CD244, ITGB4, ANK2, GPHN, KCNMA1, TGFB2, ERBB4

Column: Table4.XLSX-Sheet2-Unnamed_1
Caption: Click here for additional data file
Genes (50): TLR8, DLG1, CFP, CLEC7A, ANK2, FCER1A, FCN1, CCND1, CAMK2D, UBE2W, RAB11A, MAD2L1, ACTN2, TGFB2, KCND3, USP14, ERBB4, KCNJ2, SERPINE1, MYO1F, PLCB2, IRF7, KCNAB1, UCHL1, MYO1G, GABRA4, GPHN, KCNA2, RAB4A, NDC80, S1PR4, LOX, UBE2T, CACNA2D1, SYK, KIF5C, GAB1, GINS1, MAP2K1, KCNMA1, CSF2RB, ASF1A, CTSS, PTPN11, CD300LB, CCR1, CXCR1, TYMS, FGR, IL13

Column: Table4.XLSX-Sheet3-Unnamed_1
Caption: Click here for additional data file
Genes (50): ACTN2, S1PR4, CACNA2D1, KCNA2, MAP2K1, DLG1, CXCR1, ASF1A, BTC, FGF1, KCND3, TLR8, RAB11A, CFP, CD300LB, UBE2W, MYO1G, ERBB4, CCND1, RACGAP1, KCNIP4, ANK2, KCNJ3, SYK, LOX, UBE2T, GINS1, SMC3, UBE2E1, SERPINE1, TGFB2, CAMK2D, GAB1, PTPN11, KCNJ2, KCNAB1, UCHL1, MAD2L1, FCER1A, IL13, FGR, CTSS, MYO1F, NDC80, TYMS, FCN1, CLEC7A, KCNMA1, CCR1, CSF2RB

Column: Table4.XLSX-Sheet4-Unnamed_1
Caption: Click here for additional data file
Genes (50): ASF1A, KCND3, GAB1, GINS1, ANK2, RACGAP1, CD300LB, FCER1A, CLEC7A, UBE2T, TGFB2, FGF1, TAF1A, CXCR1, TLR8, CACNA2D1, S1PR4, KCNJ3, MAP2K1, CAMK2D, SYK, DLG1, KCNAB1, KCNMA1, UBE2W, BTC, CFP, MYO1F, CCR1, IL13, UBA3, TYMS, SERPINE1, NDC80, PTPN11, MAD2L1, SMC3, KCNA2, FGR, CCND1, UBE2E1, FCN1, CCL7, TAF1D, ERBB4, EVI2B, C1orf162, CSF2RB, KCNJ2, ACTN2

Column: Table4.XLSX-Sheet5-Unnamed_1
Caption: Click here for additional data file
Genes (50): CXCR1, NDC80, ANK2, TGFB2, CACNA2D1, CCND1, MAD2L1, PTPN11, KCNAB1, S1PR4, ITGB4, CD244, CCL7, KCNA2, GAB1, KCND3, IL13, LOX, GINS1, FGR, PLCB2, TLR8, CTSS, KCNMA1, CFP, FCN1, VNN2, ERBB4, ACTN2, IRF7, CSF2RB, CAMK2D, FCER1A, CLEC7A, MYO1G, SMC3, CCR1, MAP2K1, KCNJ2, FGF1, BTC, TSLP, CD300LB, TYMS, SYK, MYO1F, DLG1, KCNJ3, UBE2T, SERPINE1

Column: Table6.XLSX-Sheet1-30_PPI_hub_genes
Caption: Click here for additional data file
Genes (30): DLG1, CLEC7A, IL13, PTPN11, ERBB4, MAP2K1, ACTN2, CCND1, CSF2RB, CXCR1, MYO1F, ANK2, MAD2L1, CAMK2D, TLR8, FGR, NDC80, KCNJ2, CFP, SYK, CCR1, KCNMA1, TGFB2, GAB1, S1PR4, FCER1A, TYMS, CD300LB, SERPINE1, FCN1

Column: Table6.XLSX-Sheet1-31_WGCNA_genes
Caption: Click here for additional data file
Genes (28): STRN3, NCF4, KICS2, CTSS, BCAR3, BTK, SMAD5, PDZRN4, TNNC1, CAPS2, MICOS10, NPPA, DIRAS3, HDC, MYO1G, JAK3, MMP25, DPEP3, S1PR4, KRT18, MIGA1, UNC13D, APCS, SLC14A1, SCARF1, CISD1, COL15A1, TLCD4
